Source: Rummagene, which extracts columns of genes from supplementary tables. Genes are given as human symbols even where the study used another organism, and not in the table's order.

Genes (2375): A2M, A2ML1, AARS1, ABCA1, ABCA12, ABCA13, ABCA4, ABCA7, ABCA8, ABCB11, ABCB8, ABCC1, ABCC11, ABCC2, ABCC6, ABCC8, ABCC9, ABCE1, ABCG4, ABCG8, ABHD4, ABI3BP, ABTB1, ABTB2, ACACA, ACACB, ACCSL, ACE, ACE2, ACO1, ACOX1, ACP2, ACP4, ACSBG1, ACSBG2, ACSF3, ACSL4, ACSM2B, ACSM3, ACSS2, ACTA1, ACTN2, ACTN4, ACTR3, ACTR6, ACVR1, ACVR1B, ACVR1C, ACVR2A, ADAM10, ADAM18, ADAM19, ADAM22, ADAM23, ADAM32, ADAMTS12, ADAMTS17, ADAMTS19, ADAMTS2, ADAMTS20, ADAMTS4, ADAMTS5, ADAMTS9, ADAMTSL1, ADAMTSL4, ADCY2, ADCY4, ADCYAP1, ADGRA3, ADGRB2, ADGRB3, ADGRD2, ADGRE1, ADGRE2, ADGRF4, ADGRG2, ADGRG3, ADGRG6, ADGRV1, ADH1A, ADSL, ADSS1, AFF3, AFMID, AGAP2, AGBL4, AGK, AGL, AGMO, AGTRAP, AGXT2, AHCYL2, AHNAK, AJUBA, AK7, AKAP13, AKAP14, AKAP7, AKR1B1, AKR1B15, AKR1C2, AKR1C4, ALDH1L1, ALDH3A2, ALDH4A1, ALDH5A1, ALDH6A1, ALG6, ALG8, ALLC, ALOX12B, ALOX15, ALOX5, AMD1, AMFR, AMPH, AMY2A, ANAPC5, ANGPT1, ANGPTL5, ANHX, ANK3, ANKAR, ANKEF1, ANKFN1, ANKIB1, ANKRA2, ANKRD17, ANKRD23, ANKRD30B, ANKRD35, ANKRD36, ANKRD52, ANO1, ANO4, ANXA13, ANXA3, AOX1, AP2A1, AP2A2, APBB1IP, APCDD1, APOB, APP, AQR, ARAP3, ARFGEF2, ARG2, ARGFX, ARHGAP10, ARHGAP11A, ARHGAP17, ARHGAP28, ARHGAP35, ARHGAP36, ARHGAP42, ARHGAP44, ARHGAP45, ARHGAP9, ARHGEF10L, ARHGEF16, ARHGEF40, ARHGEF5, ARHGEF9, ARID4A, ARID4B, ARL10, ARL2BP, ARPC1B, ASAP2, ASAP3, ASB15, ASB18, ASCC2, ASCC3, ASCL1, ASGR2, ASMT, ASMTL, ASPM, ASTE1, ASTN1, ASTN2, ASZ1, ATAD2B, ATF1, ATG10, ATG13, ATG16L1, ATG4B, ATG9B, ATIC, ATP10D, ATP12A, ATP2A1, ATP2A2, ATP5F1A, ATP5MC3, ATP5MK, ATP5PD, ATP6V0A4, ATP6V1C2, ATP7B, ATP8A1, ATP8A2, ATP8B2, ATP9B, ATR, ATRIP, ATRN, ATXN2, AUTS2, AWAT1, AXDND1, B2M, B3GAT3, B3GLCT, B4GALT2, BAIAP2, BAIAP3, BANP, BARX1, BAZ2A, BAZ2B, BBS2, BBS7, BBS9, BCAS1, BCL11B, BCL2L12, BCLAF3, BECN1, BEST2, BEST3, BLM, BLMH, BLTP2, BMP1, BMPER, BMPR2, BNIP1, BOD1L1, BPIFA1, BPIFA2, BPIFC, BPTF, BRCA1, BRCA2, BRD2, BRI3BP, BRSK2, BRWD1, BSCL2, BSX, BTBD16, BTF3, BTF3L4, BTG2, BTK, BTN2A1, BTN3A2, BTN3A3, BTNL3, BTNL9, BUB3, BUD23, BUD31, C14orf39, C16orf78, C16orf96, C19orf44, C1RL, C1orf167, C2, C2CD2, C2CD5, C2orf42, C2orf80, C4orf17, C4orf51, C5, C6, C6orf58, C7, C7orf57, C8orf34, C9orf78, C9orf85, CA5B, CAB39L, CABP1, CACNA1C, CACNA1D, CACNA1E, CACNA1G, CACNA1H, CACNA1I, CACNA1S, CACNA2D1, CACNA2D2, CACNA2D4, CACNB4, CACNG2, CADM1, CADM2, CADM3, CADPS, CADPS2, CALCR, CALU, CAPN11, CAPN13, CAPN14, CAPN3, CAPRIN2, CAPSL, CAPZB, CARD10, CARD11, CARD14, CARMIL1, CARMIL2, CARMIL3, CARS1, CASP2, CASP5, CASR, CATSPERD, CATSPERG, CBLN2, CBX8, CC2D2A, CC2D2B, CCBE1, CCDC110, CCDC112, CCDC120, CCDC136, CCDC14, CCDC150, CCDC158, CCDC170, CCDC175, CCDC18, CCDC180, CCDC27, CCDC33, CCDC50, CCDC63, CCDC66, CCDC73, CCDC82, CCKAR, CCL26, CCNA1, CCND2, CCNT1, CCSER1, CCT6A, CD109, CD163, CD164L2, CD1C, CD1D, CD22, CD274, CD38, CD40LG, CD58, CD83, CD86, CDC123, CDC16, CDC23, CDC25B, CDC25C, CDC37, CDC45, CDC73, CDCA7, CDCP2, CDH12, CDH18, CDH24, CDH26, CDHR2, CDHR3, CDHR4, CDHR5, CDIN1, CDK10, CDK12, CDK14, CDK17, CDK18, CDK20, CDK5RAP2, CDO1, CDON, CEACAM4, CEACAM7, CECR2, CELA2B, CELA3B, CELF4, CEMIP, CENPE, CENPF, CEP120, CEP152, CEP192, CEP295, CEP95, CERK, CERKL, CFAP206, CFAP221, CFAP251, CFAP36, CFAP43, CFAP44, CFAP47, CFAP69, CFAP95, CFH, CHCHD3, CHD2, CHD3, CHD4, CHD6, CHD7, CHDH, CHIC1, CHMP1A, CHP2, CHPF2, CHRD, CHRND, CHST10, CHSY1, CHTF18, CHUK, CIB4, CIC, CIITA, CIMIP2A, CIMIP2B, CIROZ, CIT, CIZ1, CKAP2, CKAP2L, CKB, CLCA4, CLCN7, CLCNKA, CLCNKB, CLEC16A, CLINT1, CLK2, CLK3, CLMP, CLOCK, CLSTN3, CNDP1, CNGB3, CNN2, CNOT12, CNOT6L, CNPY4, CNTFR, CNTLN, CNTN1, CNTN2, CNTN6, CNTNAP5, CNTRL, COBLL1, COL11A1, COL11A2, COL14A1, COL15A1, COL16A1, COL17A1, COL19A1, COL1A1, COL1A2, COL20A1, COL22A1, COL23A1, COL24A1, COL2A1, COL4A2, COL4A4, COL4A6, COL5A1, COL5A3, COL6A2, COL6A5, COL7A1, COLGALT2, COPS7A, COQ8A, COQ8B, CORIN, CORO1B, CORO2A, COX4I2, CPA6, CPD, CPLANE1, CPNE2, CPNE3, CPNE6, CPSF1, CPSF4, CPVL, CPXM1, CR1, CR1L, CR2, CRACR2A, CREB1, CREB3L3, CRELD2, CRIP3, CRMP1, CSDE1, CSF1R, CSF2RA, CSMD1, CSMD2, CSMD3, CST6, CST8, CSTF1, CSTL1, CTC1, CTCFL, CTH, CTNNAL1, CTNND2, CTPS2, CUBN, CUL5, CUL7, CUL9, CUX1, CUX2, CWC25, CWF19L1, CYGB, CYLC1, CYLC2, CYP21A2, CYP24A1, CYP2A13, CYP2C8, CYP2F1, CYP4V2, CYP4X1, CYP7B1, CYTH3, D2HGDH, DACH2, DAGLA, DAPK1, DAW1, DCAF12, DCBLD2, DCC, DCDC1, DCDC2C, DCHS2, DCST1, DCTN2, DDR2, DDX39A, DDX46, DDX51, DDX56, DDX60L, DEFB110, DENND1C, DENND2B, DENND6A, DESI2, DGAT1, DGAT2, DGCR2, DGKG, DGKH, DGKI, DGKQ, DGLUCY, DHODH, DHX16, DHX32, DHX38, DIABLO, DICER1, DIP2B, DIP2C, DISP2, DISP3, DKK2, DLD, DLGAP2, DLGAP4, DLGAP5, DLL3, DMD, DMGDH, DNAAF5, DNAH10, DNAH11, DNAH12, DNAH17, DNAH2, DNAH3, DNAH5, DNAH6, DNAH7, DNAH8, DNAH9, DNAJB2, DNAJC13, DNAJC14, DNM2, DNMT1, DNMT3A, DNPEP, DNTTIP1, DOCK1, DOCK10, DOCK11, DOCK3, DOCK4, DOCK5, DOCK6, DOCK8, DOCK9, DOK5, DPF2, DPP6, DPY19L3, DPYD, DRAM1, DRC11, DRC4, DSC2, DSC3, DSCAM, DSCAML1, DSG1, DSP, DTD1, DUOX1, DUS1L, DUS2, DUS3L, DUSP16, DUSP23, DYNC1H1, DYRK4, DYSF, E4F1, EARS2, ECE2, ECPAS, ECT2L, EDC4, EDIL3, EDN1, EED, EFCAB6, EFR3B, EGF, EGFLAM, EGFR, EHD3, EHF, EIF2B4, EIF2B5, EIF2D, EIF3M, EIF4A3, EIF4E3, ELAC2, ELF1, ELMO2, EMILIN2, EML6, ENTPD6, ENTREP1, EP300, EPB41L1, EPB41L4B, EPB41L5, EPC1, EPHA1, EPHA10, EPHA3, EPHA4, EPHB1, EPHB4, EPRS1, EPS15, EPS8, EPS8L1, EPS8L3, ERBB4, ERBIN, ERCC1, ERCC6, ERGIC2, ERI2, ERICH1, ERICH6, ERN2, ETNK2, ETNPPL, ETS1, ETV4, ETV6, ETV7, EVA1B, EVC, EXO1, EXOC1, EXOC3L1, EXOC3L4, EXOC4, EXOC6, EXOSC9, EXTL1, EYA3, EYA4, EYS, EZH2, F12, F2, F8, FAH, FAM117B, FAM135B, FAM161B, FAM162B, FAM193B, FAM20A, FAM20C, FAM221B, FAM227B, FAM228A, FAM81B, FAM91A1, FANCA, FANCD2, FANCL, FANCM, FAP, FARP1, FARP2, FASN, FASTKD4, FAT2, FBLN5, FBN1, FBN2, FBN3, FBXL20, FBXO15, FBXO21, FBXO30, FBXO38, FCGBP, FCHO1, FCHO2, FCN3, FCRL3, FCRL4, FCRL5, FCRL6, FER1L6, FEZ1, FEZ2, FGF12, FGFR4, FGG, FGL1, FGR, FHAD1, FHIP2A, FIBCD1, FIGLA, FIP1L1, FIRRM, FKBP10, FKTN, FLII, FLNC, FLOT2, FLT1, FN1, FN3K, FOCAD, FOXRED2, FREM1, FREM2, FREM3, FRMD3, FRMD4A, FRMPD3, FRS2, FRYL, FSD1L, FSIP2, FSTL5, FTCD, FTH1, FTO, FUCA1, FUCA2, FYN, G6PC1, GAB3, GABPB2, GABRA3, GABRA5, GABRG2, GAD1, GADL1, GALNT13, GALNT3, GALNT6, GALNT9, GALNTL5, GAMT, GANC, GARNL3, GAS2L2, GATAD2B, GBF1, GCN1, GCNT2, GDA, GDAP2, GDF10, GDI1, GDPD4, GEM, GEMIN5, GEN1, GFM2, GFRA4, GFRAL, GGA2, GGH, GGT5, GGT7, GIGYF1, GJA3, GKN1, GLB1L2, GLDC, GLI3, GLMN, GLO1, GLRA3, GLS, GLYATL1, GML, GNAO1, GNL3, GNS, GOLGA2, GOLGA3, GOLGA8O, GOLM1, GPATCH11, GPC6, GPCPD1, GPKOW, GPNMB, GPR108, GPR12, GPR179, GPR75-ASB3, GRHL2, GRIA2, GRIK3, GRIPAP1, GRM1, GRM2, GRM5, GSTCD, GTF3C3, GTPBP4, GUF1, GYG2, GZMK, HABP4, HACE1, HADHB, HAL, HAP1, HAUS6, HBS1L, HCFC2, HCLS1, HCN3, HDC, HDDC3, HDGFL2, HEATR5A, HEATR6, HECTD4, HECW2, HELT, HELZ, HELZ2, HEPHL1, HERC6, HGF, HGFAC, HHATL, HHLA1, HIBADH, HID1, HIF3A, HIVEP1, HIVEP3, HK3, HLA-A, HLA-B, HLA-DOA, HLA-DQA1, HLA-DQB2, HLA-DRA, HMBOX1, HMCN1, HMGN5, HNF1A, HNF4G, HNRNPD, HOGA1, HOXC8, HOXD12, HPF1, HS3ST5, HSD11B1, HSD17B14, HSD17B7, HSF4, HSPA12B, HSPA8, HSPG2, HTR3D, HTRA1, HYDIN, ICA1, ICA1L, ICE2, ID3, IFI16, IFNAR1, IFT56, IFT74, IFT81, IFT88, IGDCC3, IGF2, IGF2BP1, IGFN1, IGLL5, IGLON5, IGSF1, IGSF6, IGSF9B, IKBKB, IKBKE, IKZF1, IL10RB, IL12RB1, IL15, IL18, IL1R2, IL20RB, IL22RA1, IL23A, IL24, IL3, IL31RA, IL33, IL4I1, ILF3, INHA, INPP4A, INPP5D, INPP5E, INPPL1, INSC, INTS14, INTS2, INTS6L, INTS8, IPCEF1, IPO13, IPO7, IQCF1, IQCK, IQGAP3, IQUB, IREB2, IRF1, IRF7, IRGQ, ITCH, ITGA10, ITGA11, ITGA4, ITGA5, ITGA7, ITGA9, ITGAE, ITGAM, ITGB3BP, ITGB5, ITGB6, ITIH1, ITIH2, ITIH3, ITPA, ITPR1, IZUMO2, JADE3, JAG1, JAK1, JAKMIP3, JAML, JAZF1, JHY, JMJD1C, KALRN, KANSL1, KAT5, KAT6B, KATNAL2, KAZN, KCNAB2, KCNC3, KCNH7, KCNIP3, KCNJ16, KCNMA1, KCNQ2, KCNQ5, KCNT1, KDM6A, KEL, KHDC4, KIAA0319, KIAA0753, KIAA1328, KIF14, KIF17, KIF19, KIF1A, KIF1B, KIF20B, KIF21B, KIF2A, KIRREL3, KIT, KLF6, KLHDC2, KLHL22, KLK1, KLK4, KLKB1, KLRD1, KLRK1, KMT2C, KMT2D, KMT2E, KNDC1, KNL1, KNTC1, KPNA7, KRIT1, KRT15, KRT18, KRT24, KRT40, KRT76, KRT85, KSR1, KSR2, KTN1, L3MBTL3, LAMA1, LAMA2, LAMA3, LAMA5, LAMB3, LAMB4, LAMC3, LANCL2, LARP1, LARP1B, LARP4, LCA5L, LCN10, LCN12, LCOR, LCORL, LCP2, LDLR, LENG1, LETMD1, LGI3, LGMN, LGR5, LHX6, LILRA5, LILRB5, LIMCH1, LIMK1, LIN9, LIPH, LIPJ, LMO7, LONP2, LOXHD1, LRBA, LRP1B, LRP2, LRP5, LRP6, LRRC1, LRRC2, LRRC20, LRRC36, LRRC37B, LRRC40, LRRC49, LRRC4B, LRRC7, LRRC71, LRRIQ1, LTA, LTBP1, LTBP2, LTBP3, LUC7L, LUZP2, LVRN, LY75, LY9, LYZ, LZTR1, MACC1, MACROD2, MACROH2A1, MAGEA4, MAGEB18, MAGEB5, MAGI2, MAGI3, MAGT1, MAMDC4, MAN2A2, MANSC4, MAP2, MAP2K4, MAP3K2, MAP4K2, MAP4K4, MAPK10, MAPK15, MAPK8IP1, MAPK8IP3, MAPK9, MAPKBP1, MARCO, MARF1, MARVELD3, MASP2, MAST1, MAU2, MBD1, MBOAT1, MBOAT2, MCC, MCCC1, MCF2L, MCF2L2, MCM3, MCM3AP, MCM6, MCM8, MCM9, MCMBP, MCPH1, MCRIP2, MCTP1, MCUR1, MDGA1, MDH1B, MDH2, MDP1, MED12, MED12L, MED13L, MED14, MED29, MEGF11, MEI1, MEIS2, MELK, MEOX2, MERTK, METAP1, METTL22, MFGE8, MFN1, MFSD6, MGA, MGAT4A, MIA2, MICAL1, MICAL2, MICU1, MIER1, MIP, MISP, MITF, MKNK2, MLH1, MLST8, MLXIP, MMEL1, MMP10, MMP11, MMP16, MMP2, MMP20, MMP8, MNAT1, MON2, MORC2, MPDZ, MPHOSPH9, MPP2, MPP3, MRC2, MREG, MROH2A, MROH2B, MROH8, MROH9, MRPL14, MRPL50, MRPL9, MRPS31, MS4A15, MS4A8, MSH5, MSL1, MSS51, MTCL1, MTHFD1, MTHFD1L, MTMR1, MTMR3, MTMR9, MTR, MTRR, MTX1, MUC12, MUC16, MUC19, MUC2, MUC3A, MUC5AC, MUC5B, MUTYH, MYBL1, MYBPC2, MYC, MYCBP2, MYD88, MYH1, MYH13, MYH14, MYH15, MYH2, MYH6, MYH7, MYH7B, MYH8, MYH9, MYL2, MYL6, MYMK, MYO10, MYO15B, MYO18B, MYO1A, MYO1C, MYO1E, MYO3A, MYO9B, MYOD1, MYOF, MYOM1, MYOM2, MYOM3, MYT1L, NAA20, NAA38, NAALAD2, NAALADL2, NACA, NADK2, NAGA, NAGLU, NALCN, NAT9, NAV2, NAXD, NBAS, NBPF20, NBPF3, NCAM2, NCAN, NCAPH, NCEH1, NCKAP1L, NCLN, NCOA5, NCOA6, NCOR1, NCOR2, NCR3LG1, NDST1, NDST4, NDUFAB1, NEB, NEBL, NECAB1, NECTIN3, NECTIN4, NEK10, NEK9, NEURL1, NF1, NFIB, NFIX, NFKBIE, NFS1, NFU1, NGLY1, NHERF4, NID2, NIN, NINL, NIPBL, NIT2, NKAIN1, NKAIN3, NKAIN4, NKAP, NKAPD1, NLGN2, NLGN4X, NLRC5, NLRP1, NLRP11, NLRP13, NLRP2, NLRP8, NME8, NME9, NOAZFP, NOC4L, NOL10, NOL11, NOL8, NOM1, NOS1, NOS1AP, NOTCH1, NOTCH2, NOTO, NOX4, NPAS1, NPC1, NPC1L1, NPDC1, NPEPL1, NPHP1, NPHP3, NPHS1, NPR3, NPY, NPY4R, NR1H4, NR2E1, NR4A3, NRBP2, NRF1, NRG3, NRIP3, NSD1, NSMCE1, NSUN7, NT5C2, NTN3, NUAK1, NUCLEOLIN, NUDCD1, NUDT19, NUGGC, NUMBL, NUP188, NUP205, NUP210, NUP214, NXF2B, NXF3, NXPE4, NYNRIN, OBI1, OBSCN, OBSL1, OCA2, OCRL, ODR4, OLAH, OLR1, ORC3, OSBP2, OSBPL1A, OSCAR, OSER1, OTOF, OTOG, OTOGL, OVCH1, OXCT1, OXNAD1, OXSR1, P2RX1, P2RX3, P4HA1, P4HA2, P4HB, PACRG, PADI4, PAH, PAK2, PAK3, PALD1, PALM3, PAN3, PANK2, PAPSS2, PARD3B, PARP14, PARP15, PARP8, PARVB, PATJ, PAX3, PAX5, PBRM1, PBX3, PC, PCBP2, PCDH10, PCDH15, PCDHGB6, PCGF3, PCLO, PCM1, PCNX2, PDCD11, PDE10A, PDE11A, PDE1A, PDE2A, PDE3B, PDE4C, PDE6A, PDE6B, PDE8B, PDGFB, PDGFRA, PDK3, PDZD2, PDZRN3, PEAK3, PEAR1, PER2, PER3, PES1, PEX1, PEX12, PEX6, PF4V1, PFAS, PFKFB3, PFKFB4, PFKM, PGAP1, PGAP2, PGK1, PGM5, PGPEP1L, PGR, PHEX, PHF14, PHF8, PHKA2, PHKB, PHLPP2, PHYHD1, PHYHIPL, PI4KA, PIK3C2G, PIK3C3, PIK3CA, PIK3R4, PIK3R5, PIM2, PITPNM3, PIWIL1, PKD1L1, PKHD1, PKHD1L1, PKN2, PKNOX1, PKP1, PKP2, PKP3, PLA2G2E, PLA2G4D, PLA2G6, PLA2R1, PLAAT3, PLAGL1, PLAT, PLB1, PLBD1, PLCB3, PLCG1, PLEKHB1, PLEKHG1, PLEKHG4B, PLEKHH2, PLEKHO2, PLLP, PLPPR4, PLSCR4, PLXDC2, PLXNA3, PLXNA4, PLXNB2, PLXNB3, PLXND1, PMEL, PMM1, PNCK, PNPLA5, PNPLA7, POGLUT1, POLA1, POLE, POLQ, POLR2B, POLR2E, POLR3A, POLR3E, POP1, POPDC1, POR, POSTN, POTEE, POU2AF1, PPARGC1A, PPEF2, PPFIA2, PPFIA3, PPFIBP1, PPIG, PPIL2, PPIP5K2, PPM1H, PPP1R12B, PPP1R15B, PPP1R1A, PPP1R36, PPP2R2C, PPP4R4, PPP5C, PPP6R3, PRB3, PRDM16, PRDM6, PRDM9, PRDX5, PREB, PREX1, PRICKLE3, PRIMA1, PRKAA2, PRKAG3, PRKCA, PRKCG, PRKD1, PRKD3, PRKDC, PRKG1, PRKN, PRL, PROM2, PROS1, PROZ, PRPF40A, PRPH, PRPS2, PRPSAP2, PRR27, PRSS36, PRSS53, PRTFDC1, PSD, PSD2, PSD3, PSG4, PSG5, PSMA8, PSMC3IP, PSMC6, PSMD6, PSORS1C2, PSTK, PSTPIP2, PTBP2, PTBP3, PTCH1, PTEN, PTER, PTGER3, PTGIS, PTPN13, PTPN6, PTPN7, PTPRB, PTPRE, PTPRG, PTPRH, PTPRM, PTPRN, PTPRN2, PTPRO, PTPRS, PTPRT, PTPRU, PTPRZ1, PUDP, PUM1, PWP1, PXDN, PXYLP1, PYGM, PYHIN1, QPCTL, QRICH2, RAB21, RAB3C, RAB40C, RAB6A, RAB8B, RABEP2, RABGGTB, RAD18, RAD51D, RAD54L, RAD54L2, RAD9B, RADX, RAET1L, RAI14, RALBP1, RALGAPA1, RALGAPA2, RANBP9, RAP1GAP2, RAPGEF2, RAPGEF5, RAPGEF6, RARA, RARB, RARS2, RASA3, RASAL2, RASAL3, RASEF, RASSF6, RB1, RBBP5, RBCK1, RBFOX3, RBL1, RBM10, RBM12B, RBM26, RBM27, RBX1, RC3H2, RCHY1, RDH5, RDX, RECK, RECQL, REEP2, REG1B, RET, RETNLB, REV3L, RFX2, RGS12, RGS19, RGS7, RGSL1, RHBDL2, RHBG, RHOBTB3, RHPN1, RIMS1, RIN1, RIOK1, RIPOR2, RNF10, RNF125, RNF144A, RNF2, RNF20, RNF32, RNPC3, ROBO1, ROBO2, ROCK1, ROCK2, ROGDI, RP1L1, RPA3, RPAP2, RPGR, RPGRIP1, RPH3A, RPL37A, RPL41, RPL6, RPP38, RPRD1B, RPS15, RPS26, RPS6KA5, RPS6KA6, RPS6KL1, RPTN, RRAGC, RRAS, RSAD2, RSPH10B2, RSPH6A, RTN2, RUNDC3A, RUSC1, RXFP1, RXYLT1, RYR1, RYR2, RYR3, SAAL1, SAFB, SAMD5, SAMD8, SAMM50, SARDH, SARNP, SASH1, SAXO4, SBF2, SCAPER, SCARB1, SCEL, SCLY, SCMH1, SCN10A, SCN1A, SCN7A, SCN9A, SCNN1G, SCRIB, SDAD1, SDF4, SEC14L3, SEC14L4, SEC16A, SEC16B, SEC24B, SEC31A, SEC61B, SECISBP2L, SEH1L, SELE, SELENOV, SELP, SEMA3A, SEMA3D, SEMA5A, SEMA6A, SEMA6B, SENP2, SENP5, SENP7, SERBP1, SERPINB2, SERPINB6, SERPINE2, SETD1A, SETX, SFMBT2, SGCZ, SGK3, SGO1, SH2D3C, SH2D6, SH3PXD2B, SHANK2, SHANK3, SHISA9, SHLD2, SHOX, SHROOM3, SHTN1, SIAH2, SIGLEC1, SIGLEC11, SIN3A, SIX2, SKIC2, SKP2, SLAIN2, SLAMF1, SLC12A5, SLC14A2, SLC15A1, SLC15A2, SLC17A1, SLC17A6, SLC17A9, SLC18A1, SLC18B1, SLC22A1, SLC22A11, SLC22A16, SLC22A2, SLC24A4, SLC26A3, SLC26A4, SLC2A13, SLC2A2, SLC2A3, SLC2A8, SLC34A3, SLC35D4, SLC35E2B, SLC35E4, SLC35F3, SLC36A4, SLC41A1, SLC41A3, SLC44A2, SLC46A2, SLC49A3, SLC4A10, SLC4A11, SLC4A7, SLC4A9, SLC5A1, SLC5A4, SLC5A5, SLC5A9, SLC60A2, SLC6A11, SLC6A13, SLC6A5, SLC6A6, SLC71A2, SLC7A14, SLC7A2, SLC7A5, SLC7A7, SLC7A9, SLC9A2, SLC9A3, SLC9A6, SLC9B1, SLC9C1, SLCO1C1, SLCO2B1, SLCO4C1, SLCO5A1, SLCO6A1, SLF2, SLTM, SMAP2, SMARCAD1, SMARCAL1, SMC5, SMOC2, SMPDL3B, SMURF2, SNED1, SNRNP200, SNRNP35, SNTA1, SNTG2, SNX2, SNX22, SNX29, SOHLH2, SORCS1, SORCS3, SORL1, SOS2, SOX6, SP140, SPAG17, SPAG4, SPAG6, SPANXN4, SPARC, SPATA13, SPATA18, SPATA6L, SPATC1, SPDYC, SPECC1, SPECC1L, SPEF1, SPEF2, SPG11, SPIN1, SPINK5, SPINT2, SPIRE1, SPMIP2, SPMIP3, SPO11, SPOCD1, SPOCK3, SPTB, SPTBN1, SPTBN2, SPTLC1, SPTLC3, SPTY2D1, SREBF1, SREBF2, SRGAP2, SRRM1, SRXN1, SS18, SSR1, SSRP1, SSUH2, SSX1, SSX3, ST18, ST6GAL1, ST7L, STAB2, STAC, STARD6, STARD8, STAT1, STAT2, STAT5B, STATH, STIM1, STIM2, STK3, STK33, STMN4, STPG4, STRIP2, STRN, STRN3, STS, STX18, STX2, STXBP3, STXBP5L, STXBP6, SUCLG2, SUDS3, SUFU, SUGT1, SULF1, SULF2, SUN2, SUN5, SUPT5H, SUPT6H, SVEP1, SVIL, SYCP2, SYCP2L, SYCP3, SYN1, SYNDIG1L, SYNE1, SYNE2, SYNE3, SYNGAP1, SYNJ2BP, SYT12, SYT16, SYT7, TACR3, TADA2A, TAF1A, TAF4, TAF6, TAF6L, TAF8, TAFA5, TAGLN2, TAPT1, TARM1, TARS1, TARS3, TAT, TATDN2, TATDN3, TBC1D19, TBC1D21, TBC1D25, TBC1D9B, TBX10, TBX18, TBX2, TBX5, TCF7L2, TCTN2, TEDC1, TEK, TEKT2, TEKT5, TEKTL1, TENM1, TENM2, TENM3, TENM4, TENT4A, TEP1, TERB1, TERF1, TES, TET1, TET3, TEX11, TEX14, TEX35, TF, TG, TGFB2, TGFBR1, THAP5, THRB, THSD7B, THY1, TIAM1, TIAM2, TIMP1, TIMP2, TINAG, TLE2, TLK1, TLK2, TLN2, TMC1, TMC3, TMC4, TMC7, TMCO6, TMEM106B, TMEM109, TMEM131, TMEM131L, TMEM132B, TMEM132C, TMEM132E, TMEM141, TMEM175, TMEM260, TMEM44, TMEM63B, TMEM67, TMEM69, TMEM71, TMEM8B, TMPRSS11B, TMPRSS11F, TMPRSS15, TMSB4X, TMTC2, TNFRSF11B, TNFRSF14, TNFRSF17, TNFRSF9, TNFSF15, TNK1, TNN, TNP1, TNPO2, TNR, TNS3, TOP1MT, TOP2A, TOP3B, TOPAZ1, TOR1AIP1, TOR1AIP2, TOX, TP53, TP53AIP1, TP63, TP73, TPCN2, TPK1, TPO, TPRX1, TRAF2, TRAF3, TRAK2, TRANK1, TRAPPC4, TRDN, TRERF1, TRHDE, TRIM22, TRIM24, TRIM27, TRIM33, TRIM34, TRIM42, TRIM45, TRIM51, TRIM58, TRIM66, TRIML1, TRIOBP, TRIP12, TRMT5, TRMT6, TRPA1, TRPC4, TRPM1, TRPM5, TRPV2, TRPV5, TRPV6, TRRAP, TSBP1, TSPAN14, TSPAN19, TSPAN33, TSPAN6, TSPAN8, TSPEAR, TTC1, TTC13, TTC14, TTC21B, TTC39B, TTC6, TTC7A, TTK, TTLL10, TTLL12, TTLL6, TTLL7, TTLL9, TTN, TUBA4A, TUBB2B, TUSC3, TUT7, TXLNA, TXNDC16, TYRO3, UACA, UBA1, UBA3, UBA6, UBAP2, UBASH3A, UBASH3B, UBE2E1, UBE2E3, UBE2L6, UBE2O, UBE3B, UBE4B, UBR1, UBR4, UBXN4, UCK2, UFL1, UGT2B28, UGT2B4, ULK1, UNC13A, UNC13B, UNC13C, UNC5A, UNC5D, UNC79, UNC80, UNC93A, UNC93B1, USF2, USP13, USP28, USP3, USP32, USP34, USP35, USP36, USP43, USP45, USP48, USP49, USP5, USP51, USP7, UTP20, UTP25, UTP4, UTRN, VAMP7, VAX1, VCPKMT, VDAC2, VEGFA, VGF, VIM, VIPR2, VIRMA, VIT, VMA22, VPS13A, VPS13B, VPS13C, VPS18, VPS26A, VPS39, VPS41, VPS53, VPS8, VSIG1, VSTM1, VSTM4, VWDE, VWF, WBP11, WDHD1, WDR11, WDR17, WDR26, WDR31, WDR44, WDR45, WDR46, WDR75, WDR93, WEE2, WFDC9, WNK1, WNK3, WNK4, WRN, WSCD2, WT1, WWC3, WWP1, XBP1, XPNPEP2, XPNPEP3, XPO4, XPO5, XRN1, YEATS2, YES1, YIPF5, YME1L1, YTHDC1, YWHAZ, ZBBX, ZBED3, ZBTB20, ZBTB41, ZC3HAV1, ZCWPW1, ZDHHC11, ZDHHC23, ZDHHC3, ZDHHC5, ZDHHC6, ZEB2, ZER1, ZFAND2A, ZFC3H1, ZFYVE26, ZFYVE9, ZG16, ZGRF1, ZHX1, ZMAT4, ZMYM3, ZMYND11, ZNF221, ZNF233, ZNF236, ZNF276, ZNF284, ZNF292, ZNF33B, ZNF34, ZNF385A, ZNF385B, ZNF385D, ZNF485, ZNF492, ZNF512B, ZNF521, ZNF565, ZNF568, ZNF582, ZNF608, ZNF622, ZNF644, ZNF711, ZNF716, ZNF75A, ZNF827, ZNF862, ZNHIT6, ZP1, ZP4, ZSCAN16, ZSCAN23, ZSCAN30, ZSCAN5A, ZSWIM4, ZSWIM5, ZSWIM9, ZWINT
Column: 41388_2020_1614_MOESM3_ESM.xlsx-S10-Unnamed_3
Caption: splicing, using a background distribution built from ~4200 normal and cancer samples (Supplementary Table **1**)  Supplementary Tables

Paper: PMC7892346 (part 2 of 3)
